Paper: PMC5613743
Gene lists read by software from the paper's tables and supplementary files (Rummagene). Names were converted to human gene symbols, whatever the organism studied; row order is not kept.

Column: mmc7.xlsx-qPCR_Primer_List-Gene
Caption: Supplementary material
Genes (80): ATP1B3 CCR4 IL2RG CD63 IL2RB CD247 BST2 FCAMR ITGB3 SELP LTBR MPL PTPRJ ITGAV IFNGR1 LRP1 MCAM ENTPD1 CD14 TNFRSF13B TNFSF9 TNFSF4 INSR CD164 CCR1 ERBB2 CD84 B3GAT1 ICAM2 CD38 FAS IL18RAP SDC2 SOX2 CDH5 CLEC4M ACKR1 CSF2RA ABCG2 LEPR SLAMF7 CD34 TNFRSF14 CCR6 SLC44A1 CD93 CCR9 IL7R FCAR GP9 TLR4 NGFR CCR3 BTLA NRP1 LAG3 CSF3R IL6ST KLRK1 PROM1 CD36 POU5F1 S1PR1 TNFSF13B LIFR NCR3 MUC1 ABCB1 TLR3 JAM2 THY1 PVR CA9 GYPA PECAM1 CTNNB1 TNFRSF13C CXCR4 TNFSF10 GAPDH

Column: mmc9.xlsx-Sheet1-HCC_BioBank_No
Caption: Supplementary material
Genes (97): CD36 INSR FAS CD34 CCR6 CD38 THY1 ITGA6 GYPA SELP LTBR CCR9 CXCR4 ICAM1 ITGA1 CSF3R CD9 SLC44A1 ATP1B3 ACKR1 CD63 TNFSF13B CD247 BST2 NT5E ENTPD1 TNFSF8 ITGB1 JAM2 SLAMF7 ITGB4 PVR CEACAM5 CD81 ANPEP ICAM2 CD82 IFNGR1 TFRC CCR1 CD276 CD55 ERBB2 GP9 LAG3 CD58 TNFRSF14 TNFSF10 CD164 TNFRSF13B KLRK1 LIFR PECAM1 CD24 IL18RAP CD47 MME TNFSF9 FCAMR CCR3 TNFRSF13C TLR8 ABCG2 BSG IL7R CDH5 CD84 CCR4 CSF2RA FCAR ALCAM NCR3 TNFSF4 BTLA IL3RA F11R NGFR KIT CD59 VPREB1 S1PR1 TLR3 CD14 CA9 MCAM IL2RG IL2RB LEPR ITGA5 CD93 CLEC4M TLR4 SDC2 CD151 DPP4 CD46 LRP1
